Paper: PMC4824672
Gene lists read by software from the paper's tables and supplementary files (Rummagene). Names were converted to human gene symbols, whatever the organism studied; row order is not kept.

Column: v1.xml-TABLE_1-Axial_level
Genes (6): C3, C4A, C5, C6, C7, FMOD
